Source: Rummagene, which extracts columns of genes from supplementary tables. Genes are given as human symbols even where the study used another organism, and not in the table's order.

Genes (42): DKK3 DCC RASGRF2 APC PCDHB15 CCDC181 TMEM240 GPX7 ITIH5 CCND2 RASSF1 FHIT AKR1B1 VHL PCDHGB7 GBP2 BRCA1 SFN GSTP1 HOXB4 PTEN ARHGEF7 GCM2 HOXD13 FOXA1 ATM ESR1 SPAG6 ENPP2 DAPK1 SMAD4 SCGB3A1 ITPRIPL1 PIK3CA COL6A2 NBPF1 RB1 TM6SF1 CST6 TMEFF2 SOX17 TIMP3
Column: S1462399425100082sup001.docx-0-Biomarker

Paper: PMC12285340
